Paper: PMC9995291 (part 3 of 4)
Gene lists read by software from the paper's tables and supplementary files (Rummagene). Names were converted to human gene symbols, whatever the organism studied; row order is not kept.

Column: mmc3.xlsx-initial_induced-hgnc_id
Caption: scRNA-seq (Figures 1C and 1D; Table S2) and scATAC-seq data (Figures 1E and 1F; **Table S3**)  Table S3. Differentially accessible regions identified from both comparisons
Genes (1858): ARPC2 PKD2L2 TRAF1 SLCO1C1 RASAL2 PFKP SDK1 CHD3 FLVCR1 TCHP CBLC SLITRK3 VPS54 PEX19 PWWP2B LPAR3 HINT1 SPON1 GPT AGBL1 RAB31 RBFOX1 RAD54L2 ARF1 NSUN3 TMEM150C MALRD1 TGFBI INHBA VPS13B VGLL3 RPL22L1 PTPN9 CALN1 GSTT2B OR4F15 CDC42BPB UTRN CENPL BSN BTBD7 NIPSNAP3B ABCC3 BAIAP2 SEC24A DYRK1A TYW1B IQSEC1 TBC1D4 MTAP CACNG4 INIP DNHD1 SPATA46 ZNF491 ACER3 NUMB RAD51B ABHD17C UBQLN2 U2SURP GTF2IRD1 SH2D6 BRINP2 MAP2K4 ARGLU1 SCFD2 DNAH5 SLIT2 RAB11FIP4 SYSRN PRPF19 PCDHGA5 VOPP1 MAPK12 IZUMO3 USP10 NAPB CSF1 ZBTB43 TOX VKORC1L1 TIMM17B NAF1 CIBAR1 DVL2 TTC12 POGK YBX3 TTC17 SLC6A3 CCDC25 GREM2 BPNT2 SLC22A2 WDR49 TMEM165 SCLT1 KLF9 MKLN1 MGST3 MZB1 FBXW2 ZFAND6 STX5 PLPP5 TMEM154 HDGFL3 VPS51 OLA1 CD36 PPP1R1B CNTN3 HLCS GRIA1 SPIDR ALDH1A3 BIN1 TNRC6B DDX6 ABCA10 PIP5K1B ZNF821 SIPA1L1 ZNF737 DPH6 ITPKB MITF SUPT5H FAM111A NEK6 STIM1 MIPOL1 TGIF1 GATA2 FHIP2A ARHGAP10 ZNF671 CCDC91 CTNND1 CDH12 PCP4L1 GUCA1C CES2 EXTL2 CARS1 KTN1 SLC5A12 ERBB2 EVA1A KLHL35 CELF5 XRRA1 APOLD1 RPL13A PRR5 TOR3A ZNF385D ELN VAC14 SEPTIN11 RPL3 ZNF66 SELENOF KCNN2 CCDC83 WDFY3 INVS IQGAP2 SMIM14 GPD1 RTN1 ZNF33A UVSSA ABCA13 SCP2 CBX4 HIVEP3 CUL4A ZNF665 SS18L1 FOXB2 AHCYL2 PRKCI HSD17B6 OPRK1 MEX3C OGDH ELK4 JUND CCDC159 MMP7 TBC1D14 CYRIB PICALM ATF3 CTNND2 CEPT1 ARAP2 CCDC85C FAM193B LARS2 RABGAP1L PKP1 FAT3 PKM RASSF5 BOK TRIP13 MRPL46 IL2RA ARID1A TMEM43 KCTD3 TBPL2 KCND2 TTLL6 NUP210L PRKAG2 GOLGA6L7 TP63 ANKS1B FNTA STK40 CTNNA3 NUDT12 VGLL4 CKAP4 ACSL3 NPSR1 ZNF274 TNFSF11 PLA2G4E MEF2A ADRB2 SH3BP2 WDR70 LRMDA ERI3 MIGA2 SH3BP4 SWAP70 COPS3 IRAK1BP1 RFLNA RGP1 MGST2 BCL2L1 LTO1 ST6GALNAC1 ADAM2 FCGR3A BHLHE41 QSOX1 ARNT2 TSPAN1 NVL MAPK15 SMIM10L2A ZDHHC11 HERC3 TRAP1 LFNG KDM4B PLCB1 TAFA4 KCNC1 SGCZ MBNL1 ATP8A2 GIPC2 ZNF519 MFAP3 TUT1 PDE5A PDAP1 ATP2B1 RACK1 RABEP2 THSD7A RBX1 CLSTN1 KCNH5 ZNF724 ZNF556 FTO PPM1H SPOUT1 DENND1A TMEM38B FHDC1 AADAT COL4A3 PIK3AP1 RFC3 PCDH9 MYO10 KCNB2 ADH1C ATM UBE2E2 DHX35 PRPS1 CYB5A RPS6 KLHL6 UGT2B10 MYO3B BMPR1B CDC23 TBC1D2B MVB12B GRIK4 SEMA6D KIAA1217 NIPSNAP2 TTC33 SPIRE1 CCDC15 CCDC40 ZBTB4 RALYL C2orf72 LRP8 GLYATL1 RHOD S1PR1 BHLHE40 ARHGEF37 ASCC1 DUSP14 RPL10A EMSY SLC49A3 KCNT2 PAICS TNR MAPK10 SPTSSB MAPK8 SLC19A2 DFFB ZNF697 UAP1 CHD9 AIDA ZNF555 TLL1 COBL IGFBPL1 DLG5 OR51E2 AGTPBP1 CORO2A MYRIP KDM4C NEURL4 CXCR4 SNX4 SCARB1 LURAP1L CCNF ATAD2 NEB CTNS TRHDE GSK3B DENND2B SLCO1B3 REXO2 COL22A1 BNC2 EBF2 DACH2 SRFBP1 SULT1E1 LCLAT1 LONP1 PGK1 C14orf132 F5 PIGL HSPA6 SIM1 TOGARAM1 KAT7 OR1S2 BACH2 ANGPT2 MACROD1 SPATA9 ZNF732 SHROOM4 MAP3K13 MKI67 DMTN SIK3 PRPH EPHA3 SLC2A4RG ABCC1 GGCX GNAI1 PCM1 ITGA1 TERF1 ARHGEF26 EPS15L1 PHLDB2 AMD1 ERICH1 SARAF CLNK TJP3 ZMAT3 PER2 COPZ1 HGF CTNNA1 WNT3A OSBPL1A SMIM20 SRP72 NEBL DOT1L ERC2 SUCLG2 CPQ UBE3A UNC45A MAGI1 PLCH1 PIP RPL32 PPP3CA PDZRN3 LUZP1 ZNF512B FREM1 ENOX1 FOXO1 PLEKHG1 ZNF844 HOMER1 TESK1 ILKAP HSPA2 DMRT2 CSPP1 ARHGAP39 GDPD5 GRIN2A ZNF681 NUP210 UBTD1 CSRNP1 ANTXR2 MCF2L KHDRBS2 RUNDC1 BMPR2 MTMR9 GRM3 C1orf21 KCNAB1 CDK19 SOSTDC1 FYRD1 RYR2 CPA5 ANO2 LIN7A TRIB2 EDAR NUDT4 UBE3C TNIK H2AC8 C2orf76 CCDC82 WSB1 FNIP2 TRPM3 INKA2 SERPINB2 TACC2 NFATC2 CDH18 DOCK1 PLEKHF2 PIK3R3 ZMYND11 GNA12 KHDC1 USO1 FYB1 EFR3B ADARB2 FGF10 SIK2 GRM7 SLC25A37 CPEB3 LUZP2 WNK1 SLC10A6 ALCAM PTPRJ NDUFS7 ATE1 PLD6 STEAP2 OTUD4 CEP126 SLX4IP GLYATL2 RPS6KA2 ASAP2 IPO9 L3MBTL4 CRTC3 ACAD9 PRICKLE2 UBXN6 HDX EEIG1 MAPKAPK2 SLC26A4 FAM13C SERP1 MDH2 FHIP2B ATR NUMA1 EIF4E DCAF12L1 ATOH1 ADAMTS17 CORIN FOCAD AP1S1 RAB36 PBRM1 BCL10 MLLT3 ANK3 SPON2 NALF1 EVL TMEM161B PRKACB NUP155 OSBPL3 SLIT3 AGPAT4 MME CARD10 CCNJL HEPACAM2 HTN1 PDLIM4 H1-5 ADGRL4 TLNRD1 SMARCC1 EXOC4 VEZF1 ZNF253 ZNF880 FBXL20 TMEM182 FLNB DHX15 EFNA1 C2CD4A ADAMTS3 KCNC2 ETS1 NEIL3 AFAP1L2 IGF2BP3 EPHX1 PLGRKT ASCC2 SNX25 PSMB7 UTP18 GJA1 MRFAP1L1 TBC1D8 ICA1L UNC5CL KIAA2013 ZNF878 KLHL2 NEK7 MLKL C5orf46 XPO7 HIP1 FYB2 IPMK FAR1 FAM133A ABHD11 CSGALNACT1 STK35 LRRC4C SLC13A1 TRAPPC9 IMMP2L ZSWIM6 ANAPC1 HERC5 PCID2 ASRGL1 PTBP2 SLC9A8 BAMBI ZNF586 VPS35L AMPD2 TBC1D30 CD59 PTK2B ROCK1 GOLGA5 TNFRSF11A NUP93 FBXW11 FBXL8 TMEM163 TECRL HOXB13 CTIF PLCXD3 MAP4K4 ADGRL2 HAS2 SCAMP1 CYB561 OSBPL8 PRIM2 UPP1 TMEM45A SLC29A1 TBX3 CADM2 DAB2IP NOL4L CLN8 STXBP4 LARGE1 FANCI POU6F1 AMBN P2RX5 SLC30A1 TTC39B LENG9 TFPI PTGER4 NR2F1 EEPD1 NAT1 EXOC6B TIGD5 GTF3C4 CEP89 RAPGEF5 UPK2 KLK3 MAP1LC3A OR51D1 STRIP1 LHPP GK2 PRKG1 SCCPDH TMEM68 TBL1X MID1 ST8SIA1 LRRC8D AP3B1 LRP12 BCAS3 QTGAL ASAH1 HNRNPH3 GOLGA2 RPUSD4 ZNF763 CABP2 GUCA2B LMO7 SHB PAMR1 TOB2 DIAPH3 EIF2S1 CCDC181 PRSS12 RMI2 PPFIBP2 NRXN1 PRKG2 KCNA2 SNORC CCDC136 SLC39A6 FAM178B GALNT18 XCL1 NEK9 TNFAIP2 RBMS3 UGCG CNBD1 ZDHHC21 SLC29A3 CCDC192 ENDOD1 TXK CCNG1 MATN1 AKT1 LPL HIF1A NDUFB4 DHX9 ITGB8 EYA1 NEK8 BLTP1 TMEM45B DHX37 NLGN1 DSTN RASEF NCAM2 MNMIP1 CNOT11 GOT1 ILRUN PRKD1 WDR44 ITPK1 CNGB3 CASZ1 CRP DENND5B RARB PRRG4 PTPRQ VASN TMEM87A NEU3 BCL9L RAMP1 PPP2R2A CDC14B UTP25 ANKRD50 OGFOD1 ZNF776 POU2F3 ANKRD7 NEDD4L CNKSR3 NFIC CDHR1 RMDN3 CTDSPL RANBP3L ATXN7L1 PPP2R5C ZFHX3 AGAP1 LAMA2 JAG1 TOPBP1 PRLR PIGW CRAMP1 UBE2R2 DSG2 SLC27A2 SSU72 PAK4 MAGEC3 OC90 USP13 SALL3 HIPK2 SLC36A3 CABS1 SMYD3 LXN ABHD2 NAALAD2 TPP2 ANK1 CCDC7 TEAD4 STK3 MARCHF3 CAMTA1 PDE4D ACOT9 CHEK1 PSD3 VPS13A RAB3GAP1 FAM167A PAPPA2 BEND4 SFMBT2 EVA1B CCDC158 EFNA5 MFN1 BLVRB NR1D2 STOM ERH DMXL2 ALDH1A2 MPST EMB LONP2 MAGEA10 NSMAF H2AC12 GBE1 ZNF709 EPB41L4B CFAP69 DNAJC17 ZNF786 DIP2B FAM162A SCMH1 DYNC2H1 CLINT1 CTNNA2 IPO11 UTS2B SCAF11 NFXL1 AHDC1 VPS41 SPART POLR3A CADPS2 RGS7BP GPR35 KCNMA1 CALY TMEM64 S100Z MDN1 THRAP3 ARHGAP32 KCNJ5 EPS8L2 EHF NIBAN1 TMEM179 TFEB PEX1 IRS1 DRD1 CD9 LCORL TJP1 MIOS GPR37L1 MRPS27 HK1 SNCA STXBP5L MTARC1 ANKIB1 RASSF3 GALNTL6 ESAM TENT5A CENPO DERL1 KCNQ5 ERAP2 NAP1L1 AGR2 LBR ZNF417 IL1RAPL1 FBN2 MATN2 OPN3 DDX53 GCNT3 LCOR COX15 THRB CFAP299 TTC1 HDGF PRDM9 ARRDC2 SLC1A5 FBXO34 GSR ELF3 MAP2K1 NECAB1 GOT2 HACD4 DIAPH2 FAAP100 MTMR12 EIF3H BMAL1 LTBP1 LYNX1 IBA57 RPL37 FNDC3B PTCD2 IGF1R KIF15 RPS16 VMP1 DGCR8 GSTO1 FOXA1 FMOD RFX7 DDR2 DHFR SLC38A9 COQ8A EMCN PWWP2A WFS1 SLC22A3 DNASE2B RAB30 KRTAP22-2 GLI3 PRKDC UBE2V2 MMP16 KLHL4 ALG9 THSD7B SLC12A9 LMTK3 MYSM1 SOWAHB TLE3 MACROH2A1 CALCB ITPRIP EIF2AK1 VWC2 AGFG1 C10orf90 FBXL14 NTM LAT2 LRP5 CEP170 RICTOR ZBTB8B FAM13A LYZL4 STXBP6 CLDN4 SLC44A3 TGFBR1 COL5A2 CCDC39 EXOC6 ZPBP OCA2 EGF FAM53B ACTN4 CXCR5 CFAP74 VAT1L SERGEF LRATD1 ATP2C2 RANBP17 GSE1 IRF6 COL6A6 ZXDB BAG3 XPOT FOLH1 MPPED2 PATJ KMT2E JAK1 LOXL1 HMX1 NSA2 RRAS2 RPL37A AOC1 ADAMTSL1 MYBL1 WDPCP LRRC9 PPARGC1A PGM3 ZNF337 TEX26 NSD3 MS4A8 ITGB5 ABTB2 SETD7 TRPV5 SGMS1 SLC12A2 TIMP2 P3H2 MRAS MED12L ZCCHC2 NTHL1 KCNK13 FOXN3 LHFPL3 PJA2 ZNF644 PKNOX2 CAPZA1 GPATCH2 TBC1D5 EDA FCHO2 DTL CMIP GDAP2 RAB6C PPIF TAB3 CKB PHLDB1 ELP5 DNAJB12 ATG7 GCN1 CELF2 RASGEF1B TRIM77 PCNT SHC3 TICAM2 TBX10 SCUBE1 CWF19L2 CYFIP2 FCGR2B IL6R PCDH15 CBLN2 WWOX PARD3 ARID5B ANKH SLC20A2 NCOR2 RDX KAT6B VAV2 ADSS1 ZNF730 PHF8 TTL TLK1 VWA8 ZNF677 R3HDM2 FABP3 SGSM1 HOXA10 MYO1E ZNF668 NAMPT NPBWR1 ABI2 PFN2 INO80C ACSF3 ADGRV1 DUSP8 PPP2R2D TRIM35 EFCAB13 ELAPOR1 ITIH5 DPP9 NME9 ZNF407 SH3PXD2A SLCO2A1 FSTL5 STX18 UNC5D BRI3BP KDM3A MICU3 KITLG IGF2R SGCD NAIP MROH1 UQCC6 ADARB1 CARMIL1 SUMF1 TDP1 FDX1 TENM4 MRPL50 SAMD3 SEC23IP GNAO1 ING5 CSNK1G3 SLMAP DENND4C PFKFB4 MRPS6 STAU2 ELOVL5 PLEKHA8 SEPTIN9 TMEM72 FAM9B CEBPD CDK14 TP53I11 SMIM36 SMO PFKFB2 PEBP4 PHLPP1 RAD54B MYO5C HSPB1 PNPLA8 IGSF9B GPRIN2 FGFR2 SMYD2 PXYLP1 JUN ZNF136 RALGAPA1 CACNA1E ERVMER34-1 DNMT3A GNB1L PCDH17 TMTC3 MAGEB16 ATP6V1B2 TMTC1 LIFR SPOCK1 ZNF506 GLRA3 CPXCR1 PLEKHO2 CAMKK2 COL12A1 ECHDC1 THAP12 ROPN1 BBS4 GRIP1 MTCL1 SND1 ST6GAL1 LRBA ASIC2 PTGER2 THOC1 KCNH1 RFX3 GADL1 STT3B ST3GAL4 KCNE4 MYBPC1 SBF2 GNAS ZFP36L1 APRT DLGAP1 PRUNE2 SIPA1L3 KLHDC10 IMPA2 NUF2 PIP4P2 NFIX SLC9A9 FAM47C SPAG6 VTCN1 KRABD3 TRIM42 TMEM51 PECR NEO1 ZSCAN18 MON2 SLC27A6 NCOR1 MCTP1 UGT8 EPPK1 CNOT10 CDH23 KBTBD2 CHRNA7 DCBLD1 RAB6A TARDBP CPSF7 CNTN4 KIAA1328 POLR2B ARHGAP18 INSIG1 RGMB TRIQK NLK EPHA5 IQGAP1 SLC7A6OS MINDY4 TNKS2 EML2 LRP1B CEP120 ZNF587B SLC45A3 FCF1 CCDC198 ZNF502 MAOB GRIK2 GATAD2B GMPS POLI CEP95 IVD RNF145 CCNY TMC7 IMPG1 ATP6V0E1 SLC1A2 GPD1L ARFGEF1 CNNM1 CDV3 ULK4 RIMS1 CCDC59 CMC1 TMEM131L CHD7 ESYT3 CCDC57 HDAC9 PPP1R12A CD99 SGK2 CAPN9 BCAR1 ZXDC MCCC2 FBXL17 SLC25A33 NUDT18 MAST1 ANKRD12 RCCD1 ORC5 CCDC93 MPDZ RXRG DUSP4 UQCC5 TRAK1 ESR1 ZC3H13 ZNF85 CD6 ZFP28 CPSF3 DNM1L SEMA5B C11orf58 RPS19BP1 FTMT ZNF814 TMCC1 SIL1 SLC30A7 GRM1 GLMP ZNF552 B3GALNT2 ESYT2 NIPA2 FGF18 ETV1 FAM180A TANC2 RALGAPB NAV3 TNS1 NHSL3 TBC1D10A MRPL34 KCNJ6 MYCBP2 TBC1D32 GUCY1A2 PRCC FAF1 PTGS1 KIF5C WNT3 ZNF280D MBNL2 P4HTM H2AJ GUCY1B1 SRD5A3 IL12RB2 HMGCR PAFAH1B2 PRRC1 NCOA2 TRAF3IP2 PGAP6 GHRHR MCF2L2 ACACA IKBKG PRR20A MAP3K5 MAFB CDCA7L UCK2 GUCY1A1 SAFB JAK2 IL33 ENTPD5 CCDC148 RALGAPA2 MAB21L3 PAK3 SIPA1 PHLPP2 GPT2 KLC4 PDLIM5 NSMCE2 AFF3 IFT74 RIN2 ZIK1 CHRAC1 MAMLD1 HAT1 RTRAF C2CD3 PDIA5 NDRG1 SPDEF SMIM3 NME8 SKA1 LAMA1 PABPN1 STEAP1 GRIA4 NETO1 FGF12 CYLC2 GPR158 FIP1L1 ST3GAL1 CAMK2B ANKRD17 ATXN3 ERP44 CNTLN C18orf54 ZBTB16 ORAI1 LYN PPM1L VWF SEC14L2 TPD52 RHOU MTOR H2AC4 XXYLT1 PRRT3 SSH1 TTC9B ADAMTS18 ANKMY2 RRP7A PHKA2 SHISA5 MKRN1 AUTS2 KCNIP4 PTGFR OXCT1 UBA5 MMRN1 NPNT ACHE ASTN2 STAG2 TPRG1 CA10 NDFIP1 CEP192 TECTA KCNK5 TNFRSF1A TMOD3 SLC44A5 TAF3 UNC5B LANCL2 CRAT DNAJC1 GNAQ CEP78 SYN3 CRPPA SLC18A1 MACIR ELAPOR2 PRR14 RAB3B FECH ERBIN MBTD1 RPS6KC1 KMT2B PRRC2C LHX9 CCSER1 MOXD1 ROBO1 ASTN1 ADAM22 TACR1 PTPN14 MRPS33 ZNF43 STYXL2 FASTKD4 SPHK2 SUSD6 ABLIM1 LHX2 C1orf105 DOCK8 GSTA3 PCYOX1 NEGR1 DEGS1 DLGAP2 TOM1L2 PITX2 TPBG MAPK1 WDR26 TSPYL1 METAP2 GLP1R RPS29 KLHL42 BFSP2 PUS7 VEGFA CXorf51B ZBTB7C SEC61B SNRNP40 RORA KLHL29 SSBP2 TLE1 AK5 PARK7 FMN2 ADD1 NTPCR JARID2 FOXD1 SLC43A1 DAPK3 MTREX CHL1 FSCN1 CD55 TRNT1 KLHL1 ANKRD16 MCFD2 RUNDC3B PLA2G4A CNTNAP2 NRDE2 JMY TBC1D1 SOBP YWHAZ ALLC CILK1 UBE2H ELP3 CFAP91 NDUFA12 LHX6 SFT2D1 PRPF39 CCDC14 SH3RF1 APBA1 JDP2 ZFYVE9 CA1 F11R FRG2C CFAP418 NFIB ZHX2 PRAC1 IQCM SCNN1A AMMECR1 NUCKS1 SEM1 KIF13B LACTB2 PLS3 ZNF568 TRIM8 INPP5A CEP128 IGF2BP2 KLHL3 SPG21 NMNAT3 PDZD8 DOCK5 PEG3 NKX3-1 ADRA2C NFASC RGL1 TXNRD2 ANGPT1 POLR1F RERE EGFR CWC27 ZFR MTUS2 NECTIN3 BEGAIN ADAMTSL3 ATP6V0D1 GULP1 FOXL2NB CD46 GABRB2 ABTB3 RALA PNMA1 COL8A1 MAPRE1 RNF41 MICU1 TMTC2 POU2AF3 HMGN4 PDE3A TMEM245 ARHGAP26 SLC7A8 ZFP36 TASOR ACAA1 ING3 NR4A2 CFAP54 CTAGE1 CD80 NECTIN1 SCOC TRIO VCL AGBL4 CACNA1C USP9Y CRYM EIF3I TXNIP LARP1 KLHDC2 ROBO2 FBLN5 CHN2 C6orf89 APPL2 BCAP29 TENM2 MMP10 SBSPON DCLK1 TRPM4 FHIP1A ZMYM4 SASH1 ESRRG DRGX PIK3CB NDUFAF2 CAAP1 BIN3 EEFSEC ZNF385A NAV1 FAM114A1 PPA2 MYC MASP1 FBN1 IQUB DRC4 ADRB1 AMOTL2 N4BP2 STIM2 GPR156 DYNC1I1 BCAT1 P4HB GSTK1 BRD4 ZBTB14 TTC13 LRRC25 FBXO25 RELN ATP1B3 GFOD1 NUP205 GOLGA4 EXT1 SLC22A15 ZBTB20 DGKB POM121L12 HSPG2 SQSTM1 DLG2 PTPRG FEM1C ZNF728 SDK2 FILIP1L HERC4 CSMD2 SPMIP2 TUSC1 BCOR PTPRR H3-3A NAALADL2 ACTB ATP6AP2 CHRM3 UNC13C PDGFA MAPK6 EFR3A EEF1A1 PRKACG CYP4B1 LDLRAD3 ATAD2B PMS1 TEAD1 KIF7 YPEL1 DHODH MTHFD1L SNRPB2 ACTL6A LSM11 HIBCH PLXNA4 DISP2 PREX2 ENTHD1 PDE3B EIF4EBP1 RABEPK AHCTF1 PPIP5K2 H4C16 GRIN3A PFAS SH3GL3 AGO4 BMP3 ATP2B4 ACAN C17orf58 ADGRG6 ZP1 E2F4 TSPAN12 MAML3 ADCY2 ARHGEF25 CUX2 KIDINS220 ANXA11 BICD1 ABCC4 PRAG1 EXPH5 SSBP3 GMFB ACSL1 ABLIM3 KRT73 SLC18B1 MYOM1 TMC6 PANX2 PRR7 FAM111B RAP1GDS1 EEF1A2 PPP4R2 KIF26B MRPS30 BDP1 TATDN1 C4orf46 SFTPD H2BC6 CCDC18 LRRC45 PDZD2 ZNF875 MAPK9 TBCEL ABCA4 YIPF5 KCMF1 CDK6 POLR3GL C1orf116 PRR20E CAST GLRX2 SIN3A TEX35 PAG1 TTR RHOT1 TNFRSF10B RAB22A MMP26 NCOA1 RGS3 ZNF385B TGFBR3 PNPLA2 GTF2I ST6GALNAC3 ECT2 LIMCH1 WHRN POU2AF2 RNF114 LONRF1 PIWIL2 BUB3 ZNF846 GPC5 HECW2 EIF2AK4 NT5C INTS7 OPCML TTC7B FAM174B ZNF625 FOXQ1 SYBU MRPS34 ZIC2 UCHL3 SNX30 LLGL2 NRARP BORCS5 MED27 PSAT1 RPL18A GCLM PPP2R1B GOLPH3 VAPA MANBAL MYO1F PXMP2 SDC4 ZNF331 PDE8B MRO ZDHHC17 TAFA1 NDST4 IQCJ DDX60 SIPA1L2 DPP6

Column: mmc3.xlsx-persistent_initial-gene_id
Caption: scRNA-seq (Figures 1C and 1D; Table S2) and scATAC-seq data (Figures 1E and 1F; **Table S3**)  Table S3. Differentially accessible regions identified from both comparisons
Genes (2184): SRGAP3 LAP3 SORCS2 USP51 KCNMA1 MYBPC1 DNAI3 TNFRSF21 MAMLD1 CPXM2 LIPA EFNB1 TAC1 PLEKHA6 PMPCB STAU2 CTRB1 RNF130 TRAP1 MPST TMEM116 LSMEM1 GALNT10 TRIM56 AIG1 NOL4L SCP2 FMNL3 NLK ANK3 PWWP2B TMEM51 FBXL8 ELL2 ANXA6 RRM2B SMYD2 SIL1 ZNF644 BAMBI RASSF7 PYGB WSCD2 PPP1R37 PTPN2 TMCC2 RASSF5 PLA2G4E DLGAP1 TTC7A TIAM1 ARMC9 PDGFC CDC7 MSI2 MUC4 USP2 AK9 SOAT1 MIGA2 GPD1L PDE8B ALDH9A1 SAMD13 USP34 GYG1 LRIG1 PTP4A1 FOXN3 RPL13A SEC14L1 TRIM54 IL2RA PKIG KDM4C LLGL2 NFKB1 IFT80 DIDO1 CA10 P4HTM SULT4A1 UBE2O UGT2B10 GRIN2A CARS1 PJA2 TMED10 JARID2 KLC1 SPDEF RECQL RPH3AL ZNF821 CDH5 DNAJB1 C16orf89 TUBA8 EXOC3L2 CPSF4L GDPD5 HS3ST5 GRHL2 RCC2 PCNX2 TRNT1 LSM6 SCRIB OR8B12 ELAPOR1 TRIM24 CHD6 ZNF444 TAS1R3 GLRX2 EMP2 TPD52L1 DCBLD1 IMMT EXOC3L4 UTP25 RETREG3 PDE2A CMTM4 SYTL2 ABTB2 TRPM1 AHNAK YEATS4 LRRC24 GRM1 BTBD16 TET3 USP19 XRCC3 SHROOM3 ZNF407 MTUS1 DNASE1L2 NIBAN2 BAG1 KRT6C PLXNA2 REEP3 PGAM5 FAM124B KCNK3 SLC41A2 PPP1R12A STK40 CDK2AP1 TNR AGPAT3 TMEM268 ACYP2 IDUA MYO3B ZNF672 KCNK5 UTRN CNKSR3 CFAP263 SLC7A7 NHS SLFN12 TMEM120B LPGAT1 TLN2 PLCD1 CDH26 IL6R EVL FAM110B CCL2 SURF4 S100Z PARL LTK ZNF462 DGCR8 SLC4A7 IMPA2 KLHL3 GPR157 CNTN2 C8orf89 CDCP1 IGSF3 ATP6V0D1 CTDP1 AKR1A1 EFNA3 PIAS4 BNIPL SH3RF1 POLR1E GSDMC KATNIP QSOX1 GRIN3A PRKCD UNC79 IL12RB2 CWC22 AHCYL2 SRCIN1 MARCHF8 BRINP2 KIAA2013 CHPT1 UGT2B15 CPNE9 ADAMTS12 MTUS2 PLPPR1 ASIC2 MFN1 NLRC3 C9orf72 CKMT2 GOLIM4 DHCR7 TRIM67 DSCAM SMAD7 LAMP5 BRF1 MRPS30 PSAT1 PAQR8 MYH9 N4BP2L1 RDH16 ADGRF5 SLC30A7 SLC41A1 NODAL RHBDF1 ALDH2 PIGW JAG1 RNFT1 BRD1 IQCJ-SCHIP1 KLHL42 SEMA3B TIMP2 UBE2V2 NHLH2 DLD MEGF11 RXFP1 SRP9 MT1E ZC3HC1 GNG7 TENM4 FAM124A ST8SIA2 MARCHF3 ADCY2 FARP1 DHX35 EGFR SLC10A6 MAEA IL17RE DDHD1 SERPINA1 MAP3K14 CSRP1 BTD VCAN ZFR AGPAT4 SNX31 SH3GL1 MAPT SEZ6 PI4K2B BCL2L13 ARHGAP29 PLEKHM3 GTPBP2 CST5 MEGF6 JAK1 PCSK6 SLC39A11 COL22A1 UGT1A7 DNAJC5B SPIDR POU2AF1 PNPLA8 OBSCN STRIP1 DSCAML1 ADSS1 IL4R CPEB3 TPBG BACH1 TOM1L1 SLC1A2 ANO6 TPK1 AP2B1 ECE1 ADGRV1 PNPLA7 RGS6 SNRPB SLC9A9 CTPS1 NUP205 ATP8B1 CISH RBM33 CDC25C CDK19 TOP1 TMEM192 FGF13 ASPSCR1 RAB3A PLCE1 HS6ST1 ATP1B3 MFSD6 RCAN1 EDN2 CAMTA1 SPOUT1 RTP4 IL1R1 FILIP1 DAPK2 CEP250 GREB1L EIPR1 MCF2L2 RARB ORAI2 SEPSECS RBM47 ATG5 SLC49A3 KBTBD4 ALDH4A1 BCAR1 SPIRE2 LRFN2 PTCD2 TMCO4 CXCR1 SHB COL5A1 TRABD2B HOXB1 FTH1 MMP7 KIF26B MTSS1 USH2A UTP18 PARN SCARA3 PABPN1 RGMB RXRA PLEKHA7 SS18L1 BCL7C LAPTM4B MAP3K10 RAD51B KCNC1 CORO2A F3 NHERF1 TEKT5 RFX7 PPARGC1A SARM1 BAHCC1 LIFR PIGL PLEKHA1 RNF185 CPLX3 DNAH1 ITGB1 GPR107 AUTS2 FGFR2 MMP15 DCLK1 OTULIN CAPG PISD IFTAP RAB23 TEF MACROH2A1 HHAT RAB31 TOR3A LAMC3 SH3RF3 RCC1 GPC1 ARHGAP12 EYA2 FRMD1 ALDH1L1 LENG9 APBB2 LPP SIM1 AGAP1 BLOC1S5 LSM4 VIPR2 KCTD3 SLC18B1 GPT FLT3 BDKRB2 PDE4D COL24A1 VPS53 DHTKD1 SYTL4 DIXDC1 SETD2 KRTAP10-4 CAP1 MRPL48 GOT2 ARHGAP18 ELF3 LAMA2 IGSF9 HMOX2 HVCN1 TXNL4A PIP5K1C FAM194C LTBP2 DBI MINDY4 DUSP8 UGCG TESK2 PHF20 RANBP3 CDC42BPB ZNRF1 DACH2 SOBP SDHAF2 CBFA2T2 CDK12 PUDP NIPSNAP2 MYO5C NEDD9 ZNF747 CYP2R1 ZC2HC1C CCDC170 ARK2C SCUBE1 CX3CL1 ARL10 IQCJ KCNIP3 MAP4K4 AK4 IL19 CUX1 KIFC3 A2ML1 IMPG1 INMT CCDC88C KNDC1 KTN1 SPATS2L PDE4A PHRF1 MDGA1 SLC7A5 BEST3 ZNF692 PPP2R5E GUCA2B XXYLT1 ONECUT2 OPTN PEX7 CPA5 DYRK1A POC1A ZNRF3 TPRA1 LGALS3 FASTKD4 NUDT4 ATP9A CNOT11 CLCN7 PPP2R1B GRIK4 CDK14 EFHD2 BAIAP2 AP3D1 TXNDC5 CSRNP1 FAM20B HAS2 SHC3 NME7 PTGS1 DNMT3B FA2H MAPK12 COPS6 SKIL C6orf141 FHIT HRH3 EVX1 CD2BP2 SPDL1 TBC1D22A DDA1 SNX18 CECR2 CLTC UBTD1 COLGALT1 SHH CLMN PHTF2 TBX15 IKBKG CARM1 ESRRG TMEM178B ZBED5 SLC9C2 INPP1 BCL2L11 FOXO3 EEF1AKMT3 UCHL1 HSPB8 FLVCR2 UBAC2 ERBIN KIAA1671 LTO1 SPC25 VGLL4 RAB11FIP3 URB1 PYURF AP1S1 BDH1 DTWD1 ACSF3 BCL2L1 CIT ACTB PDGFA ACTN1 TMEM242 PRICKLE4 PODXL SH2D3C EPS15L1 PUM3 RMI1 RALY CELSR1 CDR2 TRAPPC6B SLC19A3 RHOU RPL39L SIPA1L3 PIP4K2A SNX30 RBPMS SPOP VKORC1L1 DNM3 MIS12 DFFB MUC20 ADH7 HES1 TMEM265 RAI1 NLGN1 ZNF282 RBMS3 GFRA2 ZC3H3 TNRC6A KIAA1958 PPIF ABCB9 FAM161A INHBA SND1 DZIP1 ZNF92 MFAP4 KLHL22 ZFAND4 TRAPPC9 NUDT2 ESR1 KLF9 C1orf35 OSBPL1A NDRG1 GSTA2 ANKRD11 CACNA1S STXBP5L WWP2 RTN4RL1 TMEM63A BMI1 SLC22A31 CRIPTO SS18 RUNX2 PIK3CA SLC35F3 DMRT2 CCR3 PREX1 SLC22A7 IGSF9B ATAD3A SIK2 GRHPR CAMK1D ARHGEF2 TSPYL1 JPH1 FAM171A1 NAA40 ALDH3A1 VTCN1 PCDH1 DNAJB12 CLIP1 HOMER1 DCUN1D1 NEK6 HRH2 NHSL3 PPAT TMEM272 ABHD1 MGRN1 MACROD1 FBXL14 PTPN11 AVP TH ENAH HIP1 LHX2 EGLN3 CPNE3 USP25 EXOC4 DDX55 DRC4 FAM76A CASZ1 TTC17 NOS2 SAMD4A ZRANB3 ARHGAP45 MVB12A SULF1 POFUT1 HLF LTBR THBS2 UBE2H PDGFB LYN IRAK2 EP400 NEK7 RUNDC3B PKP1 CDKL1 DPP9 ZBTB20 FAM53B NPAS3 FRY ZNF3 NCALD FBXO40 PTPRK SPATS2 SLC7A6OS RPS6KA2 PALMD UNC5CL SERPINB11 INPP5K SGMS1 NFIX CLSTN2 MCC LRRN1 TRIOBP MAX ACSL1 NUAK2 KALRN HBEGF TCAP SLC24A3 MPRIP LRP8 ITPRIP TEX35 PHF19 PLEKHO1 ATG13 NAPB TJP3 CSGALNACT1 PGM2 PRLR ANKH KIAA1217 WBP1L SMOC2 CLVS1 SNRPE EFHD1 RIN2 ADGRB2 ADK ABCC8 ABI3 CD28 ATOH8 C4orf46 WDFY2 PER2 GJB1 PECR RUBCN NEDD4L PITPNM2 CRIM1 PANX2 ERGIC1 NOD1 ADRM1 LPIN1 OPCML PRICKLE2 RAP1GAP2 PTPN4 SFT2D1 PLPP5 HSP90AA1 NDUFAF2 CLN8 KIAA0930 CCNJL CCDC57 CD59 CNGA1 RGS20 TMEM229B DPYSL2 IQCM H4C2 ASCL5 CCDC148 IGBP1C CASP8 UBE3C ZNF74 MRPS27 TRAF3 NFASC ANXA13 PIK3C2B MTCL1 MTMR7 EDARADD SLC35B2 TTC13 SRGAP2 CSF3R TDP1 TPPP SERINC5 PDE1C TUBA4B RAB3GAP2 CEP95 NCOR2 PRKACB BANP NADK SH3PXD2A SCUBE3 PALM2AKAP2 RTL6 DNAJC5 SMARCA4 ANKIB1 ST6GAL1 CARS2 CNOT1 TRIM55 LRRN4 TCEA3 SGPL1 CDH22 VWC2 COLGALT2 FBXO34 CCDC80 TBC1D16 SUN1 SLC7A8 SGK2 AMOTL2 PRIMA1 TNS4 UBE2QL1 CASP6 SLC25A36 SDHAF3 PAG1 PCGF3 B4GALT1 PDCD6 MAN1C1 SFMBT2 TFEB HTATIP2 RAI14 MDH2 SGPP1 ANKRD16 ANKMY2 ST3GAL1 FABP6 KLF15 LRRC49 PHC2 FAM178B PHF21A HIVEP3 RASGEF1B MN1 DENND2B SEPTIN9 AKIRIN2 IBA57 TNFAIP2 STX5 DRC11 CPPED1 CHST15 PRSS16 LRRC8B SKA1 CACNA1C ITPKB P3H2 SLC1A3 KCNH5 AKNAD1 COPS7B DOCK7 ADAMTS17 TAF13 STON2 RIIAD1 AK7 SLC35G4 GFUS DMBX1 AXIN2 KANK4 HSD17B4 FABP3 MTMR12 CWC27 C6orf132 THRB CDC27 KIF21B WFS1 INPP5A UVSSA SDE2 DOCK8 TBC1D30 IFT81 REEP1 KLF4 BRAP PRKD1 GPR39 SP3 PPM1H ANO2 CD160 SPMIP2 KMT5B LHX9 PEX1 P4HA2 PSEN2 FSTL4 SLC43A2 MGST3 TNPO1 ATE1 NBEAL2 STK35 OGFOD1 TOP2B SRSF6 SPG7 APOO PDRG1 OLFM2 DOP1B COL28A1 OSBPL2 CTDSPL EVA1A QRICH2 FILIP1L JDP2 MICAL2 MRPS10 PPFIA1 SLC26A1 FRMPD3 CNOT6L TENT5C FAM234B SHC4 IDH2 PTP4A3 SYNE2 LTC4S FAM227A CDKAL1 ITPR3 SNX25 MED15 BOD1L2 METRN MAPK8IP3 NECTIN1 OLFML2B C5orf63 PRR14 DEPTOR XPNPEP1 PRKAG2 SLC22A23 KIF1C ROBO2 SLC25A10 KIAA0513 CABCOCO1 C2CD4A AHDC1 BSND OTUD4 SEMA5B RBFOX1 ACTL6A TMEM108 UBE2E2 PSMB7 ACO1 ATP2B4 CHD9 GPD1 B3GNT5 PTPRG DLG5 PDAP1 GRIK2 SFT2D2 KCNQ5 ZMIZ1 AFG1L PREX2 SERPINB6 EPHX1 NINL ZNF740 NECTIN3 NUFIP1 RYK AKR1C1 KPNA7 NRDE2 HSPB1 ITPR1 GSE1 UNC13B GGA2 TOLLIP MBNL1 ATP1B1 CDH1 PAH SLC20A1 BACE2 ADAMTS18 ACSL3 HID1 DRAM1 INO80 SLC43A3 C4BPB CHRNA6 STIM2 PERP ARHGAP23 GPT2 NYNRIN LTBP1 TICAM2 BCKDK MRNIP WWC1 TNN NAPG CISD2 ANK1 ASL MDN1 SMIM20 NCR2 STN1 FANCD2OS UBXN6 MAP7 ATMIN RUNDC1 CUBN PDZRN3 LETM1 SQOR NR1D2 SDC4 ARHGEF28 PARP4 SH3PXD2B RUNX1 TRAK1 STRBP DGKG KLHL12 ASPH PENK CACNA1E PLEKHH1 SDK2 AHCTF1 SPATA46 AIFM1 IP6K3 FAM180A TM4SF4 ZFYVE21 THSD4 QTGAL ATXN7L1 SH3BP5L FOXP1 PLEKHF1 FRAS1 CEP126 POPDC1 GADD45A IRAG2 VOPP1 F8 VPS35 CHDH ZNF423 STT3B CETP PIK3CB GSN ADARB1 GAPVD1 CCDC6 SLC30A1 TMCC1 STYXL1 CTSD MYOF STOML1 SLC45A1 DAB2IP RAB20 IQSEC1 PLEKHG6 ZNF366 HIP1R SCAF11 TMC8 DCAF8 CCSER2 LYPD6B LRRFIP1 CTNNA3 GBP6 KRT32 LPAR3 EPB41L5 SLC6A3 MTMR4 LFNG SLC4A9 AHCYL1 SLC35B1 RALGPS2 ATPSCKMT OGDH HTT DUSP3 SLC60A1 ARF1 SOCS2 CDC25A PYCR2 MSMB BEX1 MAT1A LRRC45 ARL6IP6 HNRNPF NFYC USP54 ALG3 TMEM43 NEBL CSMD2 KLHDC2 FADS1 NDST1 CDYL HIRIP3 UGT2B7 EEF1G CHI3L2 MOV10L1 LARGE1 ECI1 FHOD1 TBC1D32 NIBAN1 ATP12A TMPRSS6 EPOP LMOD3 TK2 TBL1XR1 SREBF2 DOCK1 B3GAT1 BPNT2 LDB2 MCU PNKD WNK1 IFNAR1 ZMYND11 LOC128125817 SGO2 TNIK PLXDC1 CBX4 RAB3GAP1 LXN TPD52 PIM3 CDHR1 GTF3C1 ROS1 DTNBP1 ALDH1A2 NSUN3 ZNF689 ZNF536 XCL1 SPOCK2 XPO6 NXF1 DUSP7 SMARCE1 C20orf203 MCF2L USP46 STK39 DRD1 PTPRJ DEPDC1B ENC1 PRIM2 GDPD4 RNF212 FNBP4 CACNA1D SNN PRDM4 NPY5R PADI1 PRSS23 SAP18 CEP120 RELL1 KLHDC8A EPHB1 APRT EML1 HLX COL4A3 NECTIN4 CPSF3 TENT5A SLC7A10 PRKCA CRYM TMEM179 CTNNAL1 ACAP2 CHRAC1 DHX15 LAX1 DDR2 AFF3 SELE TRIO MBNL2 NCOR1 C22orf39 TLR3 TP63 ROPN1L ERN1 EIF4E3 RALGAPA1 CDH18 TXLNA PTPRR TRAF5 LRCH1 FAM167A NUP210 AGTPBP1 ZNF710 SORT1 RLIG1 GNAQ PFKP PAX7 RBM20 FAM20C CLCN1 DCTN1 ENOX1 CREBBP ARL6IP5 MAPKAPK2 ARHGEF38 FAM107B IER5 EEIG1 OTULINL CYP3A43 STC2 PARD6B HINT3 PXMP2 FASN KCNMB2 ITCH GRIN2B RACK1 SLIT1 MAST2 SLC22A6 PKD1 SCARB2 ZFAND2B IDE MPP7 ETV5 RCBTB2 DOCK4 KRABD3 L2HGDH RTN4 SLC26A9 ANO1 ACSS1 TMBIM1 MAP3K5 AHRR FABP5 LARP1 VAPA LRRFIP2 SYN3 DELE1 AMOTL1 PPP1R12B ZNF746 ZNRF2 PSAP PSMD11 SYT7 AOPEP LCOR DSTN H3-3A KLHL35 KLC4 ANKFN1 MFAP3 NUMA1 PLEKHA5 RFX3 SYN2 TSPAN15 MCUR1 NFE2L1 LOC124904542 KCNN3 DCDC1 C2CD2 SPATA9 SGSM1 MRAP2 ZNF469 ASCC2 GPR37L1 TBC1D2B SMC6 MKLN1 ANAPC1 RGS3 TBCD MVK XKR4 TRIM27 TRIB3 AK8 LMX1A RFX1 EFR3B PRCC MAPK6 GNE ATG7 CARD19 PNPLA3 PLCH2 FLT4 FLNB RNF115 PRRC1 TENT5B RREB1 LGR6 ERI3 RCSD1 DCUN1D3 SDCCAG8 HCFC1 GPR160 EPHB4 ATF5 CCHCR1 SMC2 CCDC150 SLC9A1 RAN SF3B3 LPL TGFBR2 ILF2 PEMT RAPGEF3 KCNJ6 PDLIM5 C1orf53 PRKCI MAP3K9 GPRIN3 TTLL8 ABCC1 PCBP3 VAT1L FAIM HIC2 RPS29 MYOM1 CD99 MYL5 MRPL15 RAB7B MERTK NDFIP1 GLP1R EHF CCDC18 MPPED2 UPF3A SYPL1 MARK1 CTTN SEMA4D DHX37 DLEU7 CREBL2 SERTAD4 ELN TOM1L2 FCHO2 PTPN14 VSTM4 MTA3 ARHGAP10 TRPM2 SCPEP1 LURAP1L ARHGAP22 DNASE2B GPRC5C NCKAP5 KIF3C CACNB4 NOL10 DHX9 SPATA12 GCN1 SLC29A3 CDC42EP4 FASTK ZNF704 STX16 CD9 ACAD10 PAX8 RCAN2 RIN3 NOS1AP GLYATL2 ABLIM1 FAM193B INTS7 HMX1 AOC1 EXOSC2 CHD9NB KAT8 GRB10 MKNK2 COL8A1 SH3TC2 GFRA3 FZD4 CERS6 TEX44 CIROP CCDC63 TCF7L2 CYB5A SLC2A9 C6orf89 PPP1R3C TXK C1orf21 E2F1 ACACB SEC16B TNRC18 FAM193A PLEKHH3 GGT1 TMOD2 NT5M FMO5 CRTC1 EPB41L1 ZCCHC24 PEAR1 ARHGAP6 POU6F1 SEMA6A GNG12 ROBO1 MMP10 RBFOX3 ECHDC3 DTNA GARNL3 JAKMIP3 PLB1 ATP11A ZNF521 TSPAN9 AWAT2 CFAP418 USP1 GNAI1 OOSP1 SLC24A2 SLC20A2 ASCC1 IVD EFHC1 MAST4 AKR1B15 CNOT2 ENTPD2 SSH1 HDDC2 THRAP3 PEBP4 VCF2 SLC44A3 SNX19 SLC12A7 COBL UQCC5 P2RY11 MAPRE3 LOC728743 PLEKHG3 EPAS1 MAML3 CARD10 KMT2B LBR TTC7B ULK4 PLCB4 CYB5D1 PRTG NPSR1 C1orf116 IGFBP4 ABCC3 C10orf90 RSBN1L TMEM45A CIITA C1orf105 MAPKAP1 PPARD USP9Y CNTNAP2 TGFBI PPARG FHIP2B PEX10 RGL1 CDK18 GSTA5 ASS1 MIDEAS EEF1A2 TRAM2 IL1A CTTNBP2 LITAF GUCY1B1 RIPOR3 PRKCH DIS3L2 TPM3 SLC16A12 CLN5 TNFSF15 DPT HMGCR TCF25 SMG7 HPCAL1 ZBTB45 P4HB JMJD1C SPRR4 VPS13B PADI4 RTL10 C14orf132 TRAF3IP2 ASTN2 GATAD2A BCAT1 MYO10 SMIM14 LDLRAD3 TEAD1 BIN3 LHPP APOBEC3B ZNF618 CD6 PCSK5 TBC1D4 STIM1 KCNB1 KAZN SNX29 YTHDC1 TRAF7 MVP SGIP1 F11R NHLRC2 TRIM14 ATP8A2 FAT3 YPEL2 DAXX SIPA1L1 MELK WFDC2 ANP32B TJAP1 GFOD1 SAMD4B CENPU RAD23A ARMH1 GRK5 PRKCE GDAP2 SETBP1 CDK9 CAPN9 UBN1 POGK ICA1L PKHD1 NAV2 WSB2 GULP1 KCNK1 NUTF2 PDIA5 ELOVL5 ABHD14B GPR101 NTPCR LGR4 CCL20 CLEC7A MYSM1 MOB2 PPP4R3A U2AF2 CDK5RAP2 WDR41 LACTB2 PATJ CHI3L1 TBPL2 WDTC1 SHISAL1 SCARB1 TNS1 EMILIN1 ADRA2C FHIP1B CCDC59 PTGER4 ZBBX CD2AP JADE2 SDC1 RBPJ ANKRA2 NIPAL2 RNF216 HAUS7 LOC400499 DGLUCY LCLAT1 NXN SPATA3 TIAM2 IPO9 SPATA13 MYO18A BCAS1 PDE10A STK24 PHLDB1 ECHDC1 MEF2D DOLPP1 PPIL6 KCNIP4 ACAD9 COMMD7 CIB4 CRYAB MTA1 SLC12A3 MYADML2 ANTXRL TF MRAS SH3TC1 GSTA3 ANKS1B DDB2 WIPI2 ICA1 PTGR1 TEC ANP32A SYNJ2 PHLDB2 LIPH GGCX SLC38A6 DNASE2 FHL2 ELF2 ITGA3 IL20 PLAA XKR5 EPHA2 ARL13A NXPH2 SLC7A2 PTPRN2 CAMK2B SBSPON PLCH1 FOXN1 COL13A1 PKP4 ABLIM2 C11orf52 ZBTB7B DHRS3 LDLR CLDN14 CHKA PPP1R13B CACNA1G PRKAB2 BMP2 NKAIN1 SMIM19 NHLRC4 DMGDH CALN1 LCA5L ZDHHC14 SLC39A8 SPECC1 ARL11 SLC39A14 CNST LAMA3 INSYN2B PRMT7 NIPAL1 KPNA3 CTBP2 MAP3K13 GRIP2 ERMP1 ABCA4 HGD SCOC LAMB1 NR2F1 ACTN4 SMIM13 TANC1 KLHDC7A RNF144B IRX4 SLC8A3 CCN6 DCP2 SULT2B1 RAB11FIP4 FRYL ECHS1 VAV2 GNB1L PFN1 COL23A1 NCAPH AIRIM XPOT CYP24A1 SLC31A2 AGO1 TAGLN2 NAT8 TMED4 DSG1 ZSWIM8 HUNK FCGR2B PLXNA4 GALNT7 RBM24 PRKN LRRC41 FHDC1 RHOC RAPGEF1 PODXL2 ATG16L1 C2orf76 SYVN1 EXT1 NCOA5 ELP5 SLC47A1 TMBIM6 CD46 RPTOR RAB35 MYO5B GCLM UBE2D2 SEPTIN14 ITGA8 CCDC85C ROPN1 STX2 FURIN DCSTAMP C14orf180 MADD SLC29A1 NRXN3 UPB1 AGBL4 PSMA6 PPP1R9B RAP1GAP PTPRT PTPRO IQGAP3 TSPAN1 ITPK1 HEG1 SLC35E1 UNC5B MYORG ZDHHC3 POLDIP3 DAB1 VSIG10 ADGRG3 LRRC20 TRIM16 CEBPZ CDC42EP1 SLC1A7 SRRM3 ATP6AP2 SPINK4 SLCO4A1 LYST PCNP DYNC1I1 CC2D1A BRI3 SIRT2 MACF1 LRRC1 CILK1 TET2 CNBP SH3BP4 NEURL1B ZNF385A EPPK1 PEX19 HMGCS2 PRKAR2A PTK2B HECW2 LOC124902436 MAPRE1 TMEM219 TMED3 SLC35D4 TPRG1 SPTLC1 NBPF1 ERBB2 CP KLF13 WWOX POLR3A SYNE3 PLAAT2 EEF1A1 SPATA21 C1GALT1 GRAMD2B GRIA1 AVL9 ADAP2 TGFBR3 PBX1 ZFAND3 LRP11 GPR156 SLC38A1 PLEKHG1 MYC MCCC2 ARID1B DPYD DOK7 BCAR3 HADHA CCM2 EHD1 STX11 SLC25A5 RUVBL1 FMOD RABEPK MAN1A2 WDR59 GREP1 APIP FGL1 SPTB ST3GAL4 CXXC5 PITX2 ZFPM1 ITGB5 MAPK1 MCM10 EDN1 MGAT1 PTGES TGIF1 MAPK14 IGFN1 PDXDC1 COQ8A SIPA1L2 JAML GJA5 RFC2 CHD4 NPAS2 UCK2 TNFRSF1A NQO2 APC2 TEK AK2 NUPR1 MED26 TRA2B ZNF592 ACLY DAPK1 C4BPA MYOZ1 NDUFAF6 RMI2 A1CF WLS GRAMD4 IPMK ARHGEF16 METTL22 RFTN1 ARF4 ABRAXAS2 ARHGEF17 ATP6V1C1 NID1 TBC1D8 GTF2IRD1 RORB TIMM9 DERA FBXW4 AK5 IRF8 CFAP74 PFKFB2 HK1 ESYT3 ZXDC TRMU CHCHD6 BABAM2 RAP1A ID3 CXCR5 SEC23B VAC14 STK25 TNFSF10 TAF4 MRPS18A PHACTR2 ST8SIA6 SLC9A8 SHTN1 ECH1 DIO1 KLHL20 FBXL17 CFDP1 GPAT3 TBC1D1 DST PAPPA2 ABLIM3 CA14 LRRN2 RNF207 TSC22D1 TEAD4 TRIM8 DAPK3 UQCC1 ADD3 SETD3 TBC1D13 TRAPPC10 ARRDC2 SSBP3 INPP5J PITPNC1 RPUSD4 NR2F6 SQSTM1 SEC61B DISP1 NT5DC2 NDUFC2 KCNIP1 P2RX5 TPD52L2 ITGB3 SH3BP2 CALML5 ETV4 RAB4A CMIP GRHL1 CKAP4 BLOC1S4 CYTH1 BMX SOD3 TMEM40 CYP4F3 RPS10-NUDT3 NDUFAF3 CACNG4 MEIS1 CDC123 ARL8B PAQR4 CNOT4 NCKAP1 GPD2 NR4A2 RSPO3 SRC C1GALT1C1 IGF1 MEF2C ECT2L HK2 RXRG PIP5K1B EEFSEC HSPG2 BLACAT1 FGF10 TMEM254 ZBTB14 RHOQ CDKN2C MYLK WASF2 SMIM1 VAV3 PIAS1 SAT1 TBX4 CCDC185 SORBS1 EFNA2 DNMT1 BORCS6 ANXA11 AKAP1 CENPF FGF18 MOGAT1 RASGEF1A RASSF4 ZFP36L1 LHX6 STEAP4 PAM16 AKR1C3 SH2D6 NAV1 SORL1 TDRKH ACOX2 EFNA1 CHST3 LCP2 ARHGAP17 YPEL1 ZFHX3 SHISA5 PCSK9 BMP5 PTPRF TGM2 AFF1 TTC9 GADL1 DOCK10 SMYD3 ZC3H11B HERPUD1 UBN2 NUDT19 RNGTT UQCRC1 TRRAP TTC4
